Paper: PMC3766266 (part 53 of 105)
Gene lists read by software from the paper's tables and supplementary files (Rummagene). Names were converted to human gene symbols, whatever the organism studied; row order is not kept.

Column: 1476-4598-12-70-S6.xlsx-c2_all_v3_1_symbols_7ARACNE_FAe-Unnamed_113
Genes (900): AAAS, AATF, ABCB6, ABCE1, ABCG1, ABHD8, ABI2, ABLIM2, ACAT2, ACBD5, ACER3, ACTL6A, ACTR1B, ADA2, ADAM12, ADAMTSL3, ADCY6, ADD3, ADGB, ADIPOR2, ADISSP, ADK, ADORA1, AEBP1, AGAP1, AGR2, AGTR2, AIF1, AIFM1, AIMP1, AJAP1, AKR1C1, ALAS1, ALDH1A1, ALDH2, AMD1, AMPD3, ANAPC5, ANKRD12, ANP32E, ANPEP, APOA2, APOD, APOH, APOM, APTX, AQP8, ARAP2, ARHGAP17, ARHGAP25, ARHGAP26, ARHGEF7, ARL4A, ARLN, ARMCX1, ARMCX2, ART3, ARVCF, ASF1A, ASNS, ASPM, ASXL1, ATP1A3, ATP5F1B, ATP5MG, ATP5PF, ATP6V1B2, ATP6V1C1, ATP7A, ATRX, AURKA, AUTS2, AXL, B4GALT5, B4GALT6, BAG1, BAIAP2, BARD1, BAZ2B, BBOX1, BCAN, BCL11A, BCL2A1, BCL6, BCR, BLM, BMAL2, BNC1, BRD8, BTF3L4, BTG1, BYSL, C11orf24, C21orf91, C5AR2, CA3, CACNA1A, CACNB3, CACNG8, CADM1, CALB2, CALCR, CALM1, CALM2, CALR, CAMTA1, CASP2, CASP7, CASP9, CAT, CBX1, CCDC28B, CCDC77, CCL3, CCL7, CCN1, CCN2, CCN5, CCNB1, CCNB1IP1, CCND1, CD163, CD1A, CD24, CD302, CD47, CD52, CD63, CD72, CD9, CD93, CDC16, CDC25A, CDC37, CDC6, CDCA5, CDCP1, CDK1, CDK12, CDK14, CEBPB, CEBPD, CEBPG, CEMIP, CEMIP2, CENPU, CEP57, CERS6, CFLAR, CHMP7, CHST11, CIDEA, CKS2, CLCN2, CLDN1, CLDN4, CLDN5, CLK1, CLMN, CLPX, CMAS, CMIP, CNDP2, CNGA2, CNMD, CNTN6, COA4, COL1A1, COL4A2, COMTD1, CORO2A, COTL1, CP, CPEB3, CPN1, CPSF1, CPSF2, CPT1A, CRHBP, CRHR2, CRK, CRYAB, CSF1, CSF2, CSPP1, CST7, CTDP1, CTNND2, CTSA, CUEDC1, CUL3, CX3CL1, CXCL1, CXCL13, CXCR4, CYP2C8, CYP4F11, CYP7B1, DAPK1, DBNDD2, DCP1B, DDX50, DEAF1, DEGS1, DGKD, DHCR7, DHRS2, DHX30, DIABLO, DKC1, DKK1, DLG1, DLGAP1, DLGAP5, DLST, DNAJB1, DNAJB5, DNAJC12, DNAJC6, DOK5, DPP7, DRAM1, DROSHA, DSE, DTL, DUS1L, DUSP1, DYNLT1, DYNLT2B, E2F4, E2F7, ECE1, EEF1G, EFHD1, EFNA1, EGF, EGLN1, EHD2, EIF2S2, EIF4A1, EIF4G1, ELF5, ELL2, ELOVL6, EMD, ENG, ENO1, ENO2, ENO3, ENPP1, EPHX1, EPM2A, ERLIN2, ETS1, EVI5, EVPL, EXO1, F3, FAM124A, FAM153A, FAM216B, FAM219B, FARS2, FASTKD1, FBXL14, FBXO32, FBXO43, FBXW2, FCAR, FCRL3, FFAR2, FGF11, FGF13, FGF19, FGF2, FIBCD1, FLNB, FNIP1, FOSL1, FOXK1, FOXO4, FPR1, FRAT1, FST, FSTL1, FUCA2, FURIN, FUT2, FXYD5, FYB1, FYN, FZD5, G0S2, GABARAPL1, GABRB1, GADD45GIP1, GCG, GDF3, GFOD1, GFUS, GGCX, GHRL, GJA10, GJD2, GKAP1, GLCCI1, GLRX5, GLYATL2, GMCL1, GNB1, GNG11, GNS, GOLGA7, GPCPD1, GPX3, GRAMD2B, GRB10, GRIN2B, GSAP, GSG1L, GSPT2, GUK1, H2AB2, H2AC20, H2BC12, H3C8, H4C2, H4C3, HAND2, HBB, HBEGF, HCLS1, HEXA, HIF3A, HIPK3, HIVEP1, HLA-A, HLA-G, HLF, HM13, HMBS, HMGA2, HMMR, HNRNPL, HNRNPR, HOXA4, HOXA7, HOXD10, HOXD12, HOXD9, HSPA2, HSPA4L, HSPB8, HTR2A, HUS1, HYAL1, IFI30, IFIT1, IFIT2, IFNB1, IFNGR1, IFT25, IGF1, IKZF4, IL11, IL15, IL16, IL22RA1, IL36G, IL6R, IMPA2, INMT, INPP4A, INSR, IRF1, IRX5, ISCA1, ITGA2, ITGA7, ITGB2, ITPR1, ITPR2, ITSN1, JAGN1, JAK1, JCAD, JDP2, JTB, JUP, KCNMB3, KCTD7, KDM1A, KHNYN, KIAA0930, KIF18A, KITLG, KL, KLHL28, KLHL7, KMT2A, KNG1, KPNA2, KRT7, LAMB3, LAMC2, LAMP3, LAP3, LAPTM5, LAT2, LBP, LGALS3BP, LHFPL2, LHX2, LILRA2, LILRB3, LMNB2, LONP2, LOX, LPAR1, LPCAT1, LPIN1, LRP12, LRP2, LRPPRC, LSM4, LTBR, LXN, MAB21L1, MAG, MAGT1, MAN2A1, MAPK1IP1L, MAPKAP1, MAPKAPK2, MAPT, MATK, MBD2, MBOAT7, MCM6, MCUB, MDC1, MDFIC, ME1, MECP2, MED20, MEST, METAP2, MFAP5, MFF, MFGE8, MGARP, MGAT4A, MGLL, MGST2, MICAL2, MINK1, MKI67, MKNK2, MMUT, MNDA, MOCS1, MOGS, MPHOSPH9, MPP7, MRPL35, MRPS11, MRPS14, MS4A1, MSL3, MSN, MT1H, MTCL2, MTFR2, MTHFD2, MTMR4, MTSS1, MUCL1, MX1, MYCN, MYL12B, MYO5C, MYO9B, NABP1, NAP1L1, NASP, NBPF3, NCAM1, NCAPG2, NCF2, NCS1, NDN, NDUFA13, NDUFS3, NDUFS8, NECTIN3, NEDD4L, NEK2, NET1, NFE2L1, NFE2L3, NFIX, NFKBID, NHLRC2, NIPAL1, NLE1, NLK, NME8, NMS, NOAZFP, NOMO1, NOS1, NOTCH2, NPC2, NPTX1, NQO1, NSD3, NSDHL, NSG2, NTF3, NTN3, NTS, NUP107, NUP205, NUP37, NUP50, NUP85, NUSAP1, NUTF2, NXT2, OAS1, ODAD2, ODF2, OGN, OLR1, OPRK1, OPTN, OR1G1, OR2L2, ORC1, ORC4, OVOL2, OXA1L, P2RY2, P4HA2, PABPC1, PAFAH1B1, PAG1, PAK4, PAPSS1, PAQR5, PARPBP, PAXBP1, PBK, PBX1, PCDH7, PCDHB10, PCK1, PCLO, PDCD1LG2, PDCD5, PDCD6, PDE6G, PDGFC, PDGFRL, PDHA2, PDIA6, PDPK1, PEX7, PFKFB3, PFKM, PGAP4, PGCKA1, PHGDH, PIGQ, PIK3CB, PIK3CD, PIP4P2, PIP5K1B, PIPOX, PITPNA, PITX2, PKM, PKP3, PLA2G2C, PLAUR, PLCG1, PLCXD1, PLK2, PLTP, PLXNA1, PLXNA4, PLXND1, PMP22, PNOC, POLG, POLQ, POLR3E, PPARGC1A, PPARGC1B, PPFIA3, PPID, PPIE, PPM1H, PPP1R15A, PPP1R1B, PPP1R3B, PPP1R3G, PPP2CA, PPP2R1A, PPP2R3A, PPP2R5A, PPP2R5B, PRCD, PRDX2, PRKAR1B, PRKD1, PRLR, PRMT2IP, PROZ, PRRC2C, PRY, PSMA4, PSMA6, PSMB4, PSMC4, PSMD1, PSMD10, PSPC1, PTBP3, PTGER1, PTGER4, PTPRF, PTPRO, PTTG1IP, PUDP, PWP1, PYROXD1, QPCT, RAB1A, RAB32, RAB4A, RABL2A, RAD21, RAD51AP1, RAD52, RAG1, RALGPS1, RALY, RAP1B, RAP2A, RAPGEF2, RAPGEF4, RAPSN, RASA1, RASGRP2, RASSF2, RASSF3, RASSF6, RBKS, RBM39, RBM4, RBM48, RBMS1, RCN2, RDX, RESF1, RFC3, RFX5, RGCC, RGMB, RGS13, RGS17, RGS2, RGS4, RHOU, RIPK2, RIPK4, RNASE4, RNF14, RNF182, RNF41, RNFT2, RNMT, RNPC3, ROBO1, RORC, RP2, RPAIN, RPGR, RPL6, RPN2, RPP14, RPS12, RPS14, RPS18, RPS2, RPS27L, RPS6KA4, RPS6KB2, RRAGC, RUNX2, S100A11, S100A13, S100A6, S100A8, S100A9, SAA2, SALL1, SAMD9L, SAMHD1, SCG5, SCN2A, SCN2B, SCN3A, SCO1, SCRN1, SCUBE2, SDC4, SDHB, SDR16C5, SEC23IP, SELENBP1, SEMA3F, SEMA7A, SEPTIN8, SESN3, SFN, SFRP2, SFXN1, SH2D2A, SH3BGRL, SH3BP5L, SHANK2, SHISA9, SKP2, SLC12A7, SLC20A1, SLC25A1, SLC25A35, SLC25A5, SLC2A9, SLC33A1, SLC37A1, SLC41A2, SLC43A2, SLC44A1, SLC6A11, SLC6A8, SLC7A1, SLC7A10, SLC7A7, SLC9A8, SLIT2, SLPI, SMAD2, SMAD4, SMARCA1, SMARCE1, SMPDL3B, SMU1, SMURF1, SNN, SNRPB, SNRPD3, SNRPG, SNU13, SOD3, SORBS1, SOX9, SPAG9, SPARCL1, SPECC1, SPEN, SPHK1, SPI1, SPINT2, SRP72, SRSF3, SS18, SSBP4, ST3GAL1, STARD10, STARD13, STK32B, SUMO3, SUPT5H, SUSD6, TACC1, TAOK1, TAOK3, TAPBP, TBC1D8B, TBX1, TBX10, TBX5, TCEAL9, TCF25, TCIRG1, TCN1, TCOF1, TCP11L2, TDO2, TEAD2, TENM2, TEP1, TF, TFAP4, TFDP1, TFRC, TGM3, THSD7B, TIMM9, TIPRL, TJP1, TK2, TKT, TM6SF1, TMBIM4, TMC5, TMEM101, TMEM117, TMEM177, TMEM200B, TMEM216, TMEM219, TMEM258, TMEM61, TMEM63C, TNFRSF11A, TNFRSF1A, TNIK, TNNI1, TNPO3, TNS3, TNXB, TOP2A, TP53, TP63, TPM1, TPM4, TPP1, TRAF4, TRIB3, TRIM22, TRIM44, TRIM6, TRIP12, TSPAN32, TSPYL5, TWF1, TXN, TXN2, TYMS, UBASH3B, UBE2B, UBE2C, UBE2J1, UBE2N, UBL3, UGGT2, UGT2A3, UPK1B, UPP1, URB2, URM1, USP1, USP10, UTP23, VAMP2, VBP1, VCAN, VDAC3, VIPR2, VNN1, VWA1, WDR1, WDR26, WDR31, WDR64, XPOT, YEATS4, YES1, YIF1A, ZAP70, ZBED4, ZBTB21, ZDHHC18, ZFYVE21, ZFYVE9, ZNF148, ZNF239, ZNF395, ZNF398, ZNF454, ZNF503, ZNF512B, ZNF592, ZNF629, ZNF93, ZWINT

Column: 1476-4598-12-70-S6.xlsx-c2_all_v3_1_symbols_7ARACNE_FAe-Unnamed_114
Genes (892): AASDHPPT, ABCA3, ABCA6, ABCB6, ABCC1, ABCD3, ABHD12, ABHD3, ABLIM1, ABR, ABTB1, ABTB2, ACACA, ACAT2, ACOT7, ACOX1, ACSL6, ACSM5, ACTA2, ACTL6B, ACTN1, ACTR2, ADA2, ADAM12, ADIRF, AEBP1, AFF3, AGR3, AIM2, AK2, AKR1C1, AKR1C2, AKT1S1, ALAS2, ALDH6A1, ALDH7A1, ALG13, ALG3, ALG9, ALKBH1, AMPD2, ANKRD23, ANKRD27, ANKRD36, ANKRD6, ANXA1, ANXA11, ANXA5, AP1G1, AP3B1, APBB1IP, APCDD1, APOBEC1, APOC1, APOD, AQP4, AQP6, ARF1, ARHGAP19, ARHGDIB, ARHGEF1, ARL4A, ARMCX2, ARTN, ASAH1, ASF1B, ATAD2B, ATF1, ATM, ATP13A3, ATP1A4, ATP2B2, ATP2B4, ATP5MG, ATP6V0E1, ATP6V1C1, AZI2, BAAT, BACH1, BAK1, BBOX1, BCKDHB, BCL2A1, BCLAF1, BICRAL, BID, BIRC5, BMAL1, BMP4, BMP7, BMP8B, BMPR1A, BNC2, BNIP3, BRAF, BRCA1, BRCA2, BRPF3, BSG, BTG3, BZW2, C1QBP, C1QTNF3, C1orf35, C2CD2L, C3, C6orf62, CA12, CAB39, CACNA1I, CACNB2, CADM1, CALB2, CALCA, CALM1, CALM2, CALML4, CAMK2D, CAMP, CAPZA1, CARHSP1, CASK, CASQ1, CAST, CAVIN1, CBX4, CCBE1, CCDC86, CCDC90B, CCL3, CCN2, CCND3, CCNE1, CCNF, CCNG2, CCT7, CD40LG, CD52, CD74, CD99, CDC20, CDC27, CDC42, CDC5L, CDK1, CDK14, CDKN2C, CDV3, CEBPE, CEBPG, CELA2A, CELF2, CENATAC, CENPU, CEP350, CEP57, CEPT1, CER1, CERS6, CERT1, CGB8, CHKA, CHST11, CHST3, CHUK, CKS1B, CKS2, CLASP2, CLCN5, CLDN4, CLDN5, CLDN9, CLIC5, CLTA, CLU, CNPY2, CNTROB, COLGALT1, COMMD6, COPZ2, CORO1C, CPD, CPLX2, CPNE6, CPS1, CPXM2, CRELD2, CRH, CRIP1, CRIP2, CRY1, CRYL1, CRYZ, CSF2RA, CSNK1D, CSPG4, CSRNP2, CTR9, CTSD, CTSS, CTTN, CUTA, CXCL1, CXCL6, CYB561A3, CYBA, CYLD, CYP11B2, CYP24A1, CYP2R1, CYP3A43, CYP7B1, DAPP1, DARS1, DCTN1, DDHD2, DDIAS, DDN, DDX1, DEPTOR, DESI1, DGCR6, DGKZ, DHX8, DIRAS3, DIXDC1, DKC1, DLAT, DMAP1, DMRT2, DNAAF9, DNAI4, DNAJB4, DNASE1L3, DNER, DNMT1, DOCK9, DOK2, DOP1B, DPH5, DPP4, DPYD, DR1, DSE, DST, DTX2, DUSP1, DUSP15, DUSP2, DUSP4, DUSP6, DUT, E2F3, EBPL, ECE1, EDEM1, EDNRB, EEF1B2, EEIG2, EGFL7, EGR1, EHD3, EIF4E1B, EIF4G1, ELL, ELOVL5, EMP1, EMP2, EPHA1, EPHA5, EPHX1, EPRS1, EPS8L1, ERH, ERI1, ETFB, ETV1, EZH2, F2RL1, FAM107A, FAM234A, FAM50A, FAM76B, FAS, FBLIM1, FBN2, FBRSL1, FBXL3, FBXO3, FCER1A, FCN3, FEN1, FEZ1, FGF1, FIGN, FLT1, FN1, FOXH1, FPR2, FRMD8, FUT8, GAB1, GABRB2, GADD45A, GADD45G, GAGE2C, GALNT2, GALR3, GCNT3, GDF15, GET3, GJA1, GJA9, GJB2, GLYAT, GNAI1, GNB4, GNG10, GNG13, GPHN, GPI, GPR157, GPR33, GRIK4, GRIN1, GRIN2C, GRM8, GSK3B, GSN, GSTM3, GSTZ1, GTF3C2, H2AJ, H2AZ1, H2AZ2, H2BC12, H3-3A, H3C7, H4C5, HCFC1, HDAC7, HDLBP, HERC6, HEYL, HGF, HJURP, HK2, HLA-A, HLA-B, HLA-DQB1, HMCN1, HMGB2, HMGCS1, HMGN5, HMOX1, HNRNPD, HOXB6, HR, HSF1, HSP90AA1, HSPA4, HTRA1, HYAL2, ID1, ID2, ID3, IER3, IER3IP1, IFI44, IFITM1, IFNB1, IFT54, IFTAP, IGF1, IGF2BP1, IGF2R, IHH, IKBKE, IL10, IL11, IL15, IL1A, IL1RN, IL6ST, ILF2, INMT, INO80D, INPP4A, INSM2, IPO11, IRAG2, IRAK1, ISCA1, ITFG1, ITGA4, ITGA5, ITGA8, ITGBL1, ITIH2, ITPR3, IVD, JAGN1, JMJD6, JUN, JUNB, JUND, KCNA5, KCNE3, KCNK10, KDM3A, KDR, KIAA0319L, KIF11, KIF2C, KIZ, KLF2, KLF9, KLHL23, KLHL9, KLK10, KRT15, KRT6B, KRT80, KRTDAP, LACTB2, LAMC1, LAMC2, LAMP2, LAMP3, LAPTM5, LAS1L, LCK, LEFTY2, LETM1, LGALS3, LHFPL6, LHX1, LIPA, LMBRD2, LMO7, LNPK, LPCAT2, LPIN1, LPXN, LRRC66, LST1, LY86, LYPD6, LYZL1, MACF1, MAGIX, MAN2A2, MAOA, MAP1LC3B, MAP3K4, MAP3K7, MAPK1, MAPK12, MAPK8IP1, MAPRE2, MARCKSL1, MARK4, MAT2A, MCM6, MDC1, MDM2, MECOM, MED17, MED4, MEIS1, MESP2, METTL25B, MGMT, MICB, MITF, MKNK2, MLLT1, MLLT11, MME, MMP13, MMP24, MN1, MNS1, MNT, MORC4, MPO, MRPL13, MRPL42, MRPL48, MRPL58, MRPS24, MRPS27, MRPS6, MSRB2, MST1R, MT2A, MTOR, MTSS1, MTUS2, MUC13, MUC2, MYBL2, MYH9, MYO1B, MYO1F, MYO7A, MYOM1, NAA11, NAV3, NBL1, NCAPD3, NCAPG, NCAPH, NCKAP1, NDUFB3, NDUFC1, NEFL, NEIL1, NEU1, NFATC2, NFE2L3, NGEF, NGFR, NHERF1, NHERF2, NHP2, NIPSNAP1, NKG7, NLRP1, NME1, NMNAT2, NMU, NNMT, NOAZFP, NOP53, NOP56, NPY1R, NR2F2, NR3C1, NRCAM, NRG1, NRIP1, NSD2, NSMAF, NTM, NTSR1, NUP50, NUP62, NUP93, NUP98, NUSAP1, OASL, OAZ1, OBSL1, OLFML3, OLR1, OMG, ONECUT2, OPRL1, OR1A1, OR2K2, OR2Y1, OR3A3, OR9A4, ORC1, ORC5, P2RY10, P4HB, PADI4, PAN2, PAPSS2, PBRM1, PBXIP1, PCDHA11, PCGF3, PCM1, PCMT1, PCMTD2, PCSK5, PDLIM5, PDP1, PDPN, PDXK, PDYN, PGGT1B, PGK2, PGM1, PHACTR3, PHC3, PHKG1, PHLPP1, PHYH, PI3, PIGT, PIK3CG, PILRB, PJA1, PKP1, PLA2G15, PLA2G1B, PLAAT4, PLAC8, PLAT, PLCB1, PLCB3, PLEC, PLEKHB1, PLEKHM1, PLK1, PLSCR1, PMAIP1, PNLIP, PNPLA3, PNRC1, POMC, POU2AF3, PPDPF, PPIE, PPP1CC, PPP1R15A, PPP1R26, PPP2CA, PPP2R1B, PRC1, PRKAR1A, PRKCA, PRKDC, PRODH, PROM1, PROM2, PRP4K, PRPS1, PRR11, PRTN3, PSAT1, PSMA2, PSMA5, PSMA6, PSMA7, PSMC5, PSMD10, PSMD11, PSMD2, PSME3, PTAFR, PTGS1, PTGS2, PTK6, PTN, PTPN14, PTS, PUM3, PUS1, QDPR, QTGAL, RAB11FIP4, RAB20, RAB2B, RAB3C, RAB5B, RAB8B, RABAC1, RABEPK, RABGEF1, RAC2, RAD21, RAG2, RASA4, RASL11B, RASSF3, RBBP6, RBFOX2, RBM47, RBMS3, RBP4, RCAN1, RELB, REX1BD, RHBDL2, RIMS2, RIN2, RNASE6, RND1, RNF149, RNF19B, RNGTT, RP2, RPL13, RPP38, RPRD2, RPS13, RPS15, RPS27A, RPS3, RPS6, RPS6KA5, RRM2, RRP9, RTP4, RYR1, S100A13, S100A9, SAP30, SCD, SCD5, SCGB1D1, SCN2A, SCP2, SCT, SCYL1, SDC1, SDCBP, SEC22B, SEC31A, SEH1L, SELENBP1, SELENOP, SEMA3C, SERBP1, SERPINF1, SERPINI2, SF3A2, SH3BGRL2, SHC3, SHD, SHISA6, SIPA1, SKA2, SLC10A5, SLC12A9, SLC14A1, SLC17A7, SLC1A4, SLC1A6, SLC25A10, SLC30A6, SLC35B1, SLC38A4, SLC39A4, SLC41A1, SLC41A2, SLC48A1, SLC6A15, SLC6A8, SLC7A11, SLC7A5, SLC9B2, SLCO4C1, SLCO5A1, SLF2, SLPI, SMARCA2, SMARCA4, SMIM5, SMS, SMUG1, SNAPC1, SNRPD3, SNRPE, SNTB1, SNX24, SNX27, SOCS3, SOCS6, SOX13, SOX4, SP3, SPART, SPIN3, SPINT1, SPON1, SRBD1, SREK1, SRPK1, SRSF9, ST3GAL1, ST3GAL6, ST6GAL1, STAT5B, STK3, STMN1, STT3B, STX16, STX1A, STXBP5, SULT1A1, SUN2, SUPV3L1, SYVN1, TACC1, TACR1, TANK, TASOR2, TBCA, TCF20, TCF4, TCTN2, TEK, TFAP2A, TFAP2E, TFEB, TGFBI, THBS1, THEMIS2, THRAP3, TIAM1, TIMM21, TIMM8A, TIMP2, TIPE2, TLE4, TLN1, TLR1, TMBIM1, TMED1, TMEM131L, TMEM135, TMEM138, TMEM158, TMEM163, TMEM259, TMEM43, TMEM72, TMEM98, TMPO, TNFAIP6, TNFRSF10B, TNFRSF12A, TNFSF13, TNFSF4, TNPO3, TPR, TPTE2, TRA2B, TRAF4, TRAK2, TREX1, TRIB2, TRIM28, TRO, TRPC1, TRPV2, TSC22D1, TSC22D3, TST, TTK, TTN, TULP3, UBE2V2, UBE3B, UBR1, UPF3B, UQCRB, USP18, USP22, USP54, UTP18, UTP25, VAMP3, VCAM1, VCAN, VEGFA, VPS13B, VPS72, VTI1B, WBP1L, WDR62, WIPI1, WNT1, WWOX, YLPM1, YWHAE, YWHAZ, ZBTB21, ZFHX4, ZFR, ZFYVE16, ZMYM2, ZMYND19, ZNF135, ZNF22, ZNF281, ZNF326, ZNF443, ZNF469, ZNF518B, ZNF546, ZNF585A, ZNF592, ZNF600, ZWILCH, ZWINT

Column: 1476-4598-12-70-S6.xlsx-c2_all_v3_1_symbols_7ARACNE_FAe-Unnamed_115
Genes (885): AASDHPPT, ABCB4, ABCB7, ABCC4, ABCG1, ABHD17B, ABHD2, ABITRAM, ACAT1, ACP3, ACP6, ACTA2, ACTG1, ADAM19, ADGRG1, ADM, ADO, AGPAT2, AGT, AGTR1, AIMP2, AK4, AKAP10, ALDH18A1, ALOX12, ALOX5AP, AMIGO2, AMPD1, ANGEL1, ANGPT2, ANKH, ANO5, AP4M1, APEH, APOE, AQP3, ARAF, ARFIP2, ARG2, ARHGAP42, ARID1A, ARID3A, ARID5B, ARL4A, ARMC1, ARMCX3, ARNT2, ARVCF, ASF1A, ASRGL1, ASS1, ATAD2B, ATG101, ATP2A1, ATP2C2, ATP5PF, ATP5PO, ATP6V1A, ATP9B, AURKB, AVPR1B, B3GALNT1, BANF1, BBX, BCKDHB, BCL11A, BCL2L1, BCL2L13, BCL2L14, BICD1, BLMH, BLNK, BLOC1S5, BLTP2, BMAL2, BMX, BRD1, BRDT, BRK1, BRME1, BRMS1, BST2, BTF3, BTN3A3, BTRC, BUB1, BUB1B, CACNB3, CALCB, CALM1, CALML6, CAMK1, CAMK2D, CAMK2N1, CAPN1, CAPZA2, CARD11, CAST, CAV1, CAV3, CAVIN1, CAVIN2, CBLB, CBX4, CCDC3, CCDC57, CCDC68, CCL18, CCL3, CCN4, CCNB1, CCNB2, CCND2, CCND3, CD164, CD38, CD40, CD9, CD93, CDCA3, CEBPD, CEMIP, CENPF, CEP170B, CEP295, CFAP410, CHMP2B, CHODL, CHPF, CIC, CIDEB, CISH, CITED2, CLDN4, CLEC2B, CLEC5A, CLIC1, CLIC3, CLK1, CLK4, CLOCK, CLTB, CLTC, CMTM5, CNN2, CNN3, CNOT3, CNR1, CNTN2, COA1, COG4, COL24A1, COL3A1, COL4A4, COL5A2, COLEC12, COQ3, CORO1C, COX11, COX15, COX5B, COX6A2, CRABP2, CRB3, CREB3, CREB5, CRK, CRYGD, CRYZL1, CS, CSE1L, CSF2RB, CSNK2A1, CSTA, CTH, CTSC, CTSH, CUL4A, CXCL12, CXCL13, CXCL14, CXCL2, CXCR4, CYP3A7, CYP4F8, CYRIB, DAB2, DACH1, DBT, DCN, DCX, DDAH1, DDR1, DDX11, DDX25, DEFB132, DET1, DHCR24, DHRS7, DHRS9, DKK2, DKK3, DNAJA1, DNAJB6, DNAJC15, DNAJC22, DPEP1, DPY19L2, DRC11, DSC1, DSTN, DTL, DUSP5, DYNC2LI1, E2F3, EAPP, ECPAS, EEF1AKMT1, EEF1E1, EFEMP1, EFEMP2, EGLN1, EHD2, EIF4E, ELMOD3, ELOVL1, ELP2, EML1, ENAH, ENO1, ENPP2, ENTPD1, EPB41L2, EPC1, EPCAM, EPHA2, EPN2, EPS8L1, ERBB3, EREG, ERO1B, ESPL1, ETNK2, EXOSC2, EXOSC8, F11R, FADS1, FAM107B, FAM120A, FAM20A, FAM216A, FARSB, FASLG, FAT4, FBL, FBXL5, FBXO39, FCAR, FCHSD2, FDPS, FES, FGF23, FGFR3, FKBP1B, FLOT1, FLRT1, FLT1, FOLR1, FOXA1, FOXM1, FPR2, FRY, FST, FUCA1, FYCO1, FZD7, G3BP1, GABRB3, GABRE, GAS2L3, GATA3, GATA5, GATA6, GATM, GBA1, GCH1, GLP1R, GLUD1, GM2A, GMDS, GMNN, GNS, GOLGA2, GP6, GPAM, GPAT4, GPC1, GPIHBP1, GPNMB, GPR137B, GPR149, GPSM2, GPX3, GREM1, GRIA3, GRIN2C, GRIN2D, GRINA, GRM3, GRN, GSDME, GSPT1, GSR, GSTK1, GSTT2, GTSE1, GZMK, H2AC8, H2AP, H2AX, H2AZ2, H2BC11, H2BC13, H2BC5, H4C13, H4C14, HAGHL, HCAR1, HECA, HELZ, HGS, HIC1, HIKESHI, HIP1R, HK1, HK2, HLA-DOB, HLA-DQB1, HLA-DRA, HLA-E, HMBS, HMGB2, HMGB3, HMGN4, HOMER2, HOOK1, HOXB9, HPCA, HPSE, HS3ST3B1, HS6ST1, HSBP1, HSP90B1, HTR1F, ICE1, ID2, IFFO1, IFI27, IFI27L2, IFI30, IFIT2, IFNAR1, IFRD1, IFT25, IGSF1, IKBIP, IL13RA1, IL17A, IL1B, IL2RB, IL7, INVS, ITGA3, ITGB5, ITGBL1, ITPA, ITPRID2, ITSN1, JADE3, JAKMIP2, JMJD8, JPT1, KBTBD4, KCNAB3, KCNK2, KCNMB4, KCNQ3, KDM3A, KGD4, KIAA1958, KIF14, KIF18B, KIF1C, KIF22, KLF5, KLHL20, KLK10, KMT2A, KNL1, KNTC1, KRT85, KRTAP8-1, KYAT3, LAMA3, LAMB2, LANCL1, LCP1, LDB3, LDLRAP1, LGALS12, LGALS4, LHPP, LIF, LMNB1, LMX1B, LNPEP, LOXL2, LPCAT1, LPIN3, LPP, LRP1, LY6D, LY6E, MAD1L1, MAFB, MAN1A2, MAN2A2, MANSC1, MAP2K7, MAP3K8, MAP7D2, MAPK10, MAPK3, MAPK8, MAPK8IP2, MAPKAPK2, MCCC2, MCOLN3, MDFIC, ME3, MEGF10, MEIS2, MFAP5, MGAT1, MGAT5, MIF, MINPP1, MIOS, MLF1, MLST8, MMUT, MPPED2, MRAS, MRC2, MRPL21, MSMB, MSX1, MT1A, MT1X, MT3, MTCL1, MTPN, MUC1, MVD, MXD1, MYCBP2, MYH10, MYLK3, MZF1, N4BP1, NABP1, NASP, NCAM2, NCAPD2, NCAPG, NCF2, NCKAP1L, NCKIPSD, NCOR2, NDRG1, NDUFA11, NDUFC2, NDUFS1, NDUFS2, NECAB1, NECTIN3, NEDD4L, NEFH, NFE2L1, NFKBIA, NFYA, NIBAN2, NID1, NID2, NIT2, NMI, NOD1, NOL11, NOL9, NOVA1, NR1H3, NR2F1, NR3C1, NT5M, NTN4, NTRK3, NUAK1, NUCB1, NUCKS1, NUDT13, NUF2, NUP210, NUP35, NUP43, OGA, OGFOD3, OIP5, OLFML2A, OPRM1, OR1Q1, OR52K1, OR7A17, OR8S1, OSBPL1A, OSGIN1, OSR2, OTUD7B, OTULINL, OVOL2, OXT, P2RY10, PAFAH1B1, PAGE4, PAICS, PAK1, PALMD, PARP1, PBX1, PC, PCBP1, PCCB, PCDH20, PCMTD2, PCNA, PDCD11, PDCD6IP, PDE3B, PDGFD, PDHX, PDS5B, PDXK, PEA15, PEAR1, PELI1, PER3, PGK1, PGM1, PHACTR2, PHB1, PHB2, PHF3, PHKG2, PHLDB2, PHYH, PI15, PIGF, PIK3CA, PIK3CG, PIK3R1, PIM3, PINK1, PIP4K2A, PKP2, PLA2G7, PLAAT4, PLAU, PLCB2, PLCB4, PLEKHA2, PLK1, PLOD1, PLOD2, PLPBP, PLXNB1, PLXND1, PNPLA4, POC5, PODXL, POLD4, POLR3G, PON3, POU2F2, POU5F1, PPAT, PPBP, PPIF, PPP1CA, PPP2CA, PPP3CA, PPP6R2, PRDM2, PRDX1, PRKCSH, PRKG1, PRNP, PROS1, PRPF31, PRPF40A, PRSS23, PRSS36, PSMA3, PSMA6, PSMB1, PSMC3IP, PSMC5, PSMC6, PSMD11, PSMD12, PSMD3, PSMD8, PSMG2, PTCH1, PTCH2, PTPN1, PTPRZ1, PTX3, PUM2, PXDN, RAB23, RAD23A, RAD51C, RAD9B, RAE1, RAF1, RALA, RAMP1, RAP1GAP, RAP2B, RAPGEF1, RAPGEF2, RAPGEF6, RASA3, RASL10A, RAX, RBFOX1, RBFOX2, RBM15, RBPMS, RCC2, RDX, RECQL5, RELL1, RESF1, RET, RGS9, RHOJ, RNASE6, RNASEH2A, RND2, RNF103, RNF114, RNF14, RNF186, RNF187, RNF38, RNH1, ROBO4, RORA, RORB, RPGRIP1, RPL13, RPL17, RPL19, RPL23A, RPP25L, RPS14, RPS15A, RPS23, RPS24, RPS29, RPS6KA1, RPS6KA6, RRAGD, RRAS2, RRM2, RRM2B, RUBCNL, RUNX2, S100A10, S100A2, S100A8, SAC3D1, SAMSN1, SAP18, SAR1A, SC5D, SCARA3, SCARF1, SCD, SCOC, SCP2, SCPEP1, SDF4, SDHAF4, SEC16A, SEC23A, SEC23B, SEC24D, SELENBP1, SEMA3A, SEMA5A, SEPHS2, SEPTIN9, SERPINE2, SERPINF1, SF3A3, SFI1, SFXN1, SGSM2, SH3GL1, SH3KBP1, SHB, SHC1, SIN3B, SLC16A5, SLC17A6, SLC17A7, SLC25A27, SLC25A5, SLC2A5, SLC34A1, SLC35A2, SLC38A5, SLC3A2, SLC43A3, SLC4A4, SLC6A1, SLC6A20, SLC6A8, SLC7A11, SLFN11, SLFNL1, SMAD3, SMAD7, SMARCD2, SMARCD3, SMC1A, SMYD2, SNRPB2, SNRPD3, SNRPE, SNRPF, SNRPN, SOD1, SORD, SOX12, SOX17, SPC25, SPEF2, SPOPL, SPTA1, SQLE, SRSF3, SSX4, ST3GAL6, STAT3, STAT5B, STEAP2, STOM, STUB1, STX11, SULF1, SUPT16H, SYCP1, SYNE2, SYNM, SYT12, TAAR1, TAX1BP3, TBCD, TCL1A, TCN2, TFPI2, TGFB3, TGFBI, TGFBR1, TGFBR2, THBS1, THEMIS, TIA1, TIAL1, TIMM10, TIMM23, TIPARP, TJP2, TKFC, TLNRD1, TM7SF2, TMC5, TMCC1, TMCO1, TMED2, TMEM109, TMEM234, TMEM45A, TMEM45B, TMEM62, TMF1, TNFRSF1B, TNFSF10, TNS3, TOMM20, TOPBP1, TOX3, TP53, TPD52, TPD52L1, TPGS2, TPM1, TPRG1L, TPSB2, TPST1, TRAF4, TRIB1, TRIM28, TRIM45, TRPM8, TSC22D1, TSR1, TTC17, TTC33, TUBB4A, TYMP, TYMS, TYSND1, U2AF1, U2SURP, UBE2G2, UBOX5, UBR2, UCK2, UCP2, UGT1A6, ULBP2, UQCRB, USP14, USP33, USP4, UTP20, VAMP8, VBP1, VEGFA, VILL, VPS25, VPS4A, VWA5A, WAS, WBP1L, WDR72, WIPF1, WIPI2, WNT6, WSB1, XAB2, XBP1, YIPF5, YWHAB, ZBTB14, ZBTB20, ZDHHC22, ZDHHC6, ZFAND1, ZFYVE26, ZMYND10, ZNF117, ZNF213, ZNF266, ZNF365, ZNF440, ZNF544, ZNF671, ZNF704, ZNF804A, ZNF85, ZNF91

Column: 1476-4598-12-70-S6.xlsx-c2_all_v3_1_symbols_7ARACNE_FAe-Unnamed_116
Genes (876): ABCA1, ABCA3, ABCC6, ABCG8, ABHD10, ABHD3, ABHD6, ABLIM1, ABR, ACAA2, ACAT2, ACOX2, ACRBP, ADCY4, ADD3, ADGRF1, ADGRG5, ADH5, ADIPOR2, ADM2, ADORA1, ADORA2A, AEN, AFP, AHNAK2, AHR, AIFM2, AIMP2, AK4, AKAP1, ALAS2, ALCAM, ALDH3A2, ALG1, ALMS1, AMACR, AMD1, ANKFN1, ANKRD36B, ANKRD46, ANLN, ANP32A, ANP32E, ANTKMT, ANXA1, ANXA4, ANXA6, APCS, APOC4, APOLD1, APOOL, APPL1, AQP1, ARC, ARHGAP18, ARHGAP26, ARHGAP29, ARID5B, ARL2BP, ARL6IP1, ART5, ASNS, ATP11A, ATP11C, ATP12A, ATP1A2, ATP1B3, ATP2B4, ATPAF1, AURKA, AURKB, AVP, AVPR1B, B3GNT5, B4GALT1, BAALC, BACE2, BAG1, BAG2, BANF1, BARHL1, BAZ1A, BBLN, BCL2, BCL2L15, BCR, BDH1, BET1, BIRC5, BLM, BMP7, BPNT1, BRD1, BRD3OS, BTG1, BTG3, C1QC, C1orf115, C5, C5orf22, C5orf34, C6orf136, C8G, CA5A, CALCOCO1, CALD1, CALM1, CALM2, CALM3, CALML6, CALU, CAMK2D, CASP7, CAV2, CAVIN1, CBL, CBLN1, CBLN4, CBX2, CBX5, CCND2, CCNE2, CCNF, CCNG1, CCNH, CCNI, CD14, CD151, CD24, CD44, CD59, CD8A, CD9, CDC34, CDC42BPA, CDC42EP3, CDC7, CDCA7, CDH11, CDH13, CDH24, CDH6, CDHR3, CDK14, CDK4, CDKN3, CDON, CDS1, CEACAM6, CEL, CENPA, CENPF, CENPN, CFAP184, CFAP54, CHEK2, CHERP, CHIC2, CHRM4, CHRNA4, CHST2, CHTOP, CITED2, CKB, CLDN4, CLEC3B, CLN3, CLN8, CLNS1A, CLOCK, CNMD, CNPPD1, COA8, COL18A1, COL1A1, COL6A2, COQ6, CPNE2, CREB3L2, CRYAB, CSF2RA, CSF3R, CSH1, CSNK1E, CSNK2A1, CSRNP1, CST4, CTSC, CTSL, CTSZ, CUL1, CUL4B, CUX1, CWC15, CXCL12, CXCL3, CXXC5, CYCS, CYP27A1, CYP4F12, CYTH1, DAAM1, DBF4, DDX60, DECR2, DENND2D, DENND3, DGAT1, DGKZ, DIP2C, DIRAS1, DKK1, DLGAP5, DLL1, DMBT1, DMRTB1, DNA2, DNAJB1, DNAJC1, DNMT1, DOCK9, DPM1, DTYMK, DUSP14, DUSP16, DUSP22, E2F2, EEF1A2, EFNB2, EGFR, EHF, EIF1, EIF2AK3, EIF2S1, EIF3G, EIF3J, EIF4A2, EIF5B, ELMO1, ELOVL2, ELOVL6, EMC2, EMCN, EML2, EMP3, EOMES, EP300, EP400, EPB41L3, EPHA5, EPRS1, EPS15, ERCC2, ERGIC1, ERRFI1, ESF1, ESRRG, ETS2, ETV2, EVI2B, EXOC4, EYA4, F11R, F2RL1, FAM13A, FAM171B, FAM81B, FANCA, FBXO6, FCN3, FEZF2, FGF2, FGL2, FHL1, FIGNL1, FKBP9, FLOT1, FLT3, FOS, FOSB, FOSL1, FREY1, FSD1, FST, FTH1, FUT9, FZD7, G6PD, GABRG2, GADD45A, GADD45B, GADD45G, GALC, GALK1, GALNT7, GALT, GART, GAS1, GAS2, GATA2, GBF1, GCA, GFPT2, GINS1, GLCCI1, GLUD1, GLUD2, GM2A, GMFG, GMNN, GNA11, GNAS, GNG10, GNL3, GPC1, GPNMB, GPR65, GRAMD4, GREB1, GRHL3, GRIN2B, GRM1, GSPT1, GSTM1, GSTM2, GTF2A2, GTF2B, GULP1, GUSB, H1-2, H3C1, H4C14, HAUS2, HAUS8, HBB, HCAR2, HCCS, HCFC1R1, HEG1, HESX1, HIVEP1, HLA-E, HMGCL, HNF1B, HNRNPA1, HNRNPA3, HNRNPDL, HOMER2, HOXB1, HOXD10, HPRT1, HRAS, HS3ST3B1, HS6ST2, HSD17B11, HSD17B8, HSPA14, HSPB1, HSPBP1, HSPE1, HTATIP2, HTR2C, HYAL2, ID4, IER3, IER5L, IFITM1, IFNAR2, IFNGR1, IFNGR2, IGBP1, IGF2BP3, IGFBP5, IL15, IL1B, IL23A, IL27RA, IL6R, IL7R, INCENP, INMT, INSIG2, INTS7, IPO13, IQCE, IQGAP1, IQGAP2, IRAK2, IRF2BP1, IRS1, IRX5, ISG20, ITGA2B, JAM2, JPT1, JUND, KATNB1, KCNAB1, KCNK6, KCNMB2, KCNQ1, KCNS3, KDF1, KDM4A, KDM7A, KIF22, KIF3A, KIFC1, KLF6, KLHL8, KLRK1, KNSTRN, KRT19, KRT6B, KSR1, L2HGDH, LAMP2, LAPTM5, LCMT1, LDB3, LEF1, LGALS1, LGALS12, LGALS8, LGMN, LGR4, LHFPL2, LIMK2, LIMS1, LMAN2L, LOXL2, LPL, LRG1, LRP1, LRR1, LRRN3, LRSAM1, LSM2, LSM3, LST1, LTBP2, LY75, LY96, LYAR, LYRM1, MADD, MAGEA3, MAGED1, MANF, MAP2K3, MAP2K4, MAP6, MAPDA, MAPK3, MAPK8IP1, MAPK8IP2, MAPKAPK3, MAPRE1, MAPRE2, MAPRE3, MAPT, MARCHF2, MARCHF3, MAST4, MBNL1, MCOLN3, MCTP1, MDM4, ME2, MED13L, MED20, MEIS1, MEST, MGST3, MIA, MID1, MKI67, MKLN1, MMP13, MMP3, MMP8, MPDU1, MRPL28, MRPS18B, MSI2, MTFR2, MVP, MYCBP2, MYH11, MYH2, MYO10, MYO19, MYO1D, MYO9A, MYOF, NAE1, NAIP, NASP, NAV1, NBN, NCAM1, NCAPG, NDC80, NDRG1, NDRG2, NDUFB10, NDUFS1, NEBL, NEK4, NFIB, NFIL3, NHP2, NHSL3, NIBAN1, NIPBL, NIPSNAP2, NIT2, NLRX1, NOC3L, NOLC1, NPPA, NPPC, NR1I3, NRBP1, NRIP1, NRP2, NTN1, NTNG1, NUCKS1, NUCLEOLIN, NUP107, NUP188, ODC1, OGDHL, OGT, OLFML2B, OR13A1, OR2B2, OR5L2, ORC6, ORMDL3, OTC, OTULIN, OXTR, P2RY4, P4HA1, PANK1, PAQR7, PARD6G, PBLD, PBX3, PCCA, PCK1, PCNA, PCYT1A, PCYT1B, PDE1B, PDE4DIP, PDK2, PDLIM5, PDLIM7, PDPR, PDZK1, PEA15, PEX11A, PGF, PGK1, PGM2L1, PHF14, PHGDH, PHKB, PHKG2, PHLDA2, PHLDA3, PHYH, PI4K2B, PIDD1, PIERCE1, PIK3R1, PIK3R2, PIM1, PIP5K1A, PKD2, PKDCC, PKP2, PLA2G15, PLAC8, PLAT, PLAU, PLCB3, PLCXD1, PLEKHB1, PLEKHS1, PLK2, PLPP1, PLPP3, PLPPR1, PLSCR1, PLXND1, PNN, PNP, POLD4, POLE2, POLG2, POLI, POLR3K, POT1, PPFIA1, PPIC, PPP2CB, PPP2R2A, PQBP1, PRC1, PRCP, PRDX6, PRELP, PRF1, PRKCB, PRKCG, PRKG2, PRL, PRNP, PRPF39, PRR7, PRUNE1, PRX, PSMA1, PSMA7, PSMB1, PSMB2, PSMB7, PSMD1, PSMD12, PSMD13, PSMD3, PSMD4, PSME3, PTCD3, PTGIR, PTGR1, PTGS2, PTK7, PTPN11, PTPN2, PTPN22, PTX3, PUF60, PXDC1, RAB3C, RAD18, RARA, RASSF2, RBBP4, RBM39, RBMX2, RCC1, RCOR2, RDH11, RELA, REPS2, RFLNB, RFXANK, RHOB, RHOBTB3, RIPOR2, RMC1, RND1, RNF128, ROR2, RPA3, RPIA, RPL27A, RPLP1, RPS13, RPS15, RPS16, RPS17, RPS6KA2, RPS6KA5, RRM2, RRN3, RSL1D1, RTL8C, RUNDC3B, S100A10, SAR1A, SAR1B, SCAI, SCARB2, SCD, SCN3A, SCNN1D, SELENOW, SEMA7A, SEZ6L2, SFPQ, SH2D1A, SH3BP4, SH3GL2, SH3GLB1, SH3PXD2A, SH3PXD2B, SHC2, SHCBP1, SIAH2, SIDT1, SIK3, SINHCAF, SKI, SLA, SLAIN2, SLBP, SLC10A3, SLC12A8, SLC16A2, SLC1A5, SLC22A5, SLC25A35, SLC30A6, SLC38A1, SLC50A1, SLC52A2, SLC66A1, SLC6A15, SLC7A5, SLC9A9, SLCO3A1, SLCO4A1, SMAD3, SMC2, SMC3, SMC5, SMIM12, SMIM5, SMOC1, SNRNP200, SNRNP70, SNRPB, SNRPF, SNRPG, SNX14, SOBP, SOCS7, SORBS1, SORL1, SPAG11A, SPARC, SPARCL1, SPEF1, SPHK1, SPIDR, SPMIP6, SPP1, SPP2, SPRED1, SPRY2, SPTAN1, SRCAP, SRGAP1, SRGN, SRSF2, SSPN, ST3GAL2, ST3GAL4, ST3GAL5, STC2, STEAP3, STK3, STK4, STRADA, SUPV3L1, SYBU, SYTL5, TACC2, TADA2B, TAF1C, TANK, TBC1D4, TBP, TBX2, TCEAL4, TCEAL9, TCERG1, TCF19, TCF4, TDRP, TEP1, TERF2IP, TESK2, TFAP2B, TFEC, TFRC, TGFA, TGFB2, TGFBR1, THBS3, THOC2, TIA1, TIMELESS, TIMM17B, TIMM44, TLR2, TLR6, TM6SF1, TMEM131L, TMEM186, TMEM248, TMSB10, TNFRSF10B, TNFRSF12A, TNFRSF4, TNS4, TOGARAM1, TOMM70, TOP1, TOX2, TP53, TP53INP1, TRAF5, TRIB1, TRIB3, TRIM28, TRIM45, TRIP6, TRPC5, TSPAN1, TSPAN7, TTF2, TTN, TUBGCP3, TXNIP, TXNL1, TYW5, UBB, UBE2E2, UGCG, UGGT2, UPK1B, UPK3A, URI1, UROD, USP13, USP18, USP35, USP9X, VAMP4, VARS1, VAV1, VAV3, VPS33B, VPS37B, WDR5, WFDC5, WIPI2, WNT10B, WWTR1, XPOT, YAP1, YARS1, YPEL3, YPEL5, YY1, ZBTB20, ZBTB35, ZBTB46, ZBTB6, ZC3H7B, ZMYND10, ZNF563, ZNF707, ZNF787, ZNF84, ZNF846, ZNF862, ZNHIT6, ZYG11B
